Paper: PMC9213736
Source: Rummagene, which extracts columns of genes from supplementary tables. Genes are given as human symbols even where the study used another organism, and not in the table's order.

Column: Table_1.docx-0-Genes
Caption: homozygous deletion (6.15%, 171/2780), truncation (6.04%, 168/2780), and gene fusion/rearrangement (5.90%, 164/2780) (Figure 2; **Table S1**)  Click here for additional data file
Genes (488): BRCA2 SOX10 TOP1 CDK8 MAP3K13 TFE3 YAP1 MAF PMS2 IKBKE HDAC9 ECT2 ADGRA2 CD22 BCL7A FAS PDGFRB RAD54L SUFU SPINK1 BMPR1A TERT NOTCH1 DAXX AKT2 NRAS STAT3 ACVR2A RELA NTRK3 GATA3 DDR2 BRIP1 SOX2 NCOA2 SRGAP1 PTPRT CDKN2B NTHL1 NKX2-1 CSF3R RAD51 LZTR1 CDK4 ARAP3 ERCC5 FANCM SYK MUC16 PKN1 JUN COL2A1 HMGA2 TYK2 PTEN PIK3C2B BCORL1 FGF6 RHBDF2 ERCC2 SERPINB4 CREBBP FOXP1 ETV4 TSC1 POLB ARHGEF10 ABCB1 CSF1 MCL1 IDH1 SS18 KMT2C DNMT3B HRAS HGF AURKB RANBP2 JAK2 NSD1 CXCR4 BTG1 STK24 NRG1 RICTOR KIT PHOX2B KDM5C ATF1 MYB CDKN2C ALK TBX3 KDM5B CFTR POLD1 CHD4 WT1 EZR FGF5 LOXL2 CYP2D6 NCOR1 MACC1 BRAF CEBPA NSD2 PDGFRA GID4 MEN1 TACSTD2 FBXO31 RB1 ANTXR2 BMX CDK6 CUL4A FUBP1 HNF1A FGF19 MLH1 ERBB3 XPO1 PHF6 BCL2L2 IDO1 FGFR4 NOTCH4 TP53 BRCA1 SRC RECQL TCF7L2 USP6 FYN IRS2 SGK1 NTRK2 WNK1 PRKDC AXIN1 TEK GALNT12 CSK ROCK2 APOBEC3B ETV1 STAT6 CCND1 MCF2L SOX9 LMO1 EED NET1 FOS NSD3 HDAC2 EPHA2 RIT1 ARID1B MET IRF1 CDKN2A AR BCL2L1 ERCC1 NPM1 PIK3CD COL1A1 KDM6A FLT1 CTNNB1 PTPN11 RAD52 HSP90AA1 MAP2K1 ERBB4 RECQL4 RAD51C SUZ12 AXL ZNRF3 LRP1 DOT1L FAT3 IL7R RPTOR GLI1 TMPRSS2 EPHA8 RXRA FLT3 GNA13 MSH6 ALOX12B TGFBR2 CTNNA3 AXIN2 PBX1 CD1D PRKACA PDCD1LG2 BLM TRAF7 RAC1 TSPAN31 SMARCA2 ARHGEF3 UGT1A1 RASA1 ITK NOTCH2 PKD2 SETBP1 LYN RNF43 CCND3 FRS2 RUNX1 PAX3 GRIN2A BCR BIRC3 FGF18 ATR CD70 RAD51B PTPRO CD36 CUL3 DNMT3A KAT6A MPL CHEK2 REV3L KRAS ZNF703 KMT2D SMAD3 TAF1 EZH2 ACVR1B NFIB EPHA3 ZNF217 PIK3R2 FOXM1 CDK12 ABL2 CHEK1 CRKL EPHA5 CIC EWSR1 KLHL6 FGF3 PIM1 FUS MUTYH DDR1 VGLL3 CD1B CHD2 MAP4K5 ETV6 GNAQ MDM4 CALR ERG GLI2 SLIT2 PRKAR1A BIRC5 PDGFB NECTIN4 SSX1 AURKA RSPO2 POLE GRM3 KMT2A FGF23 RAD21 MAP3K1 GLI3 WEE2 U2AF1 PIK3CB TSHR CDKN1B ETV5 SMARCA4 CDK2 SETD2 FANCL TRIO CD1C RGS7 SMARCB1 EP300 SDHA FAT4 EPHB1 MDM2 CBFB MAP2K4 STAG2 FGF4 FANCA JAZF1 DPYD NFE2L2 H3-3A CARD11 BRD4 BARD1 IGF1R MST1R TNK2 MYBL1 FGFR3 KEL CTCF KDM5A CTLA4 CCND2 GNAS GATA4 PRKCI SMAD2 KEAP1 PTK2 MSH2 PALB2 GATA6 FAM135B PPP2R2A FGFR2 OBSCN MAP2K2 IDH2 RET NTRK1 CYLD MTAP BCOR ARHGEF25 FLI1 IKZF1 FGF9 RNASEL CASP8 XRCC2 PTCH1 FANCD2 PRKN AMER1 ESR1 ROCK1 NF1 VEGFA PRPF38B EMSY FGFR1 FNDC3B PDK1 BAP1 SDC4 TCF3 NOTCH3 APC DDIT3 FLT4 ATRX FGF14 LRP2 STK11 CDH1 JAK3 SRMS APEX1 BUB1 FGR SLX4 INHBA MTOR MS4A1 FGF10 NBN TNFSF11 MRE11 TP63 PIK3C2G FAT1 PBRM1 ADAM29 MAGI2 IGF2 SPTA1 AKT3 STAT4 FOXO1 MAPK1 SLC6A2 NF2 FEN1 WEE1 CCNE1 GNA11 PREX2 WRN ASXL1 MERTK HCK TGFBR1 NAB2 ARAF CD74 ARID2 AFF3 MYC FLCN CBL JAK1 IRF4 CD274 EGF ATM RARA FGF7 PIK3CA SHQ1 MED12 E2F3 NRG3 PAK3 BCL6 NR4A3 PARP4 MYCN MEF2B LRP1B DYNLL1 ROS1 GABRA6 TIE1 PTK6 VHL PIK3R1 CDKN1A CD1A AKT1 FBXW7 CD1E SPEN MITF TFEB RHEB KDR NFKBIA CRLF2 GATA1 VAV1 TET1 EPHA7 PIK3CG SKP2 CTNNA2 RAD51D EGFR ABL1 PRDM1 HMGA1 TSC2 MYH11 IRF2 DEF6 ARID1A YES1 BLK ARHGEF17 SPOP PAX5 TNFSF13B MECOM POT1 BCL2 SND1

Column: fonc-12-835004.nxml--Actionable_targeted_mutations
Caption: while the mutation of H3F3A (P=2.5X10-6) was significantly associated with the adult patient group (**Table 4**)  The most common mutated genes and their distribution in adult patients and juvenile patientsTP53TERTCDKN2AH3F3ACDK4GLI1MDM2NCOR1RB1VEGFACCND3GID4CCNE1MAP2K4MYCTFEBAURKB
Genes (15): NTRK3 MTOR NTRK2 FGFR2 NF1 NTRK1 FGFR3 FGFR1 BRAF CDKN2A MET KRAS CDK12 PTEN ARID1A

Column: fonc-12-835004.nxml--GENE_PAIR_A
Genes (19): RECQL5 NRP1 NRP2 COL5A1 CILK1 INSL3 PRKG1 FGFR1 RAD52 SZRD1 FAM131C ETV6 SH2D2A LMF1 SEC16A EMILIN1 SLIT2 ABL1 KMT2D

Column: fonc-12-835004.nxml--GENE_PAIR_B
Genes (19): RXRA CNTN1 PLCB1 KIT NTRK1 MBD5 JAK3 EPHA2 SERPINB7 FUBP3 ETV1 GRIN2A TERT ALK FYN PRKAG1 CREBBP NOTCH1 SPEN

Column: fonc-12-835004.nxml--GENE
Genes (17): MYC GLI1 TFEB NCOR1 VEGFA GID4 CCNE1 RB1 AURKB MDM2 MAP2K4 CDK4 H3-3A TP53 CDKN2A TERT CCND3
